Paper: PMC6315895
Source: Rummagene, which extracts columns of genes from supplementary tables. Genes are given as human symbols even where the study used another organism, and not in the table's order.

Column: cancers-10-00465.nxml--Upstream_Regulator
Caption: the liver tumors of TSOD mice relative to control liver tissues of TSNO mice (**Table 4**)  List of upstream regulators activated and downregulated in liver tumors of TSOD mice detected by IPANFE2L2TRAP1HNF1ANR1I2IL10RARICTORCD3TNFIGF-1VCANPRKAA1IL4WT1PRKAA2
Genes (12): HNF1A, IL10RA, IL4, NFE2L2, NR1I2, PRKAA1, PRKAA2, RICTOR, TNF, TRAP1, VCAN, WT1
